Paper: PMC12359828
Gene lists read by software from the paper's tables and supplementary files (Rummagene). Names were converted to human gene symbols, whatever the organism studied; row order is not kept.

Column: 12967_2025_Article_6235.nxml-Table_1-Gene_symbol
Genes (12): CXCL10, LDHA, IL16, SLC2A1, CDH1, MIF, HK2, SLC2A3, GAPDH, IL6, CXCL2, CDH2
